Paper: PMC5827040
Source: Rummagene, which extracts columns of genes from supplementary tables. Genes are given as human symbols even where the study used another organism, and not in the table's order.

Column: peerj-06-4416-s001.xls-genotypes-Unnamed_1
Caption: Raw data  Click here for additional data file
Genes (28): HSPA13 SLC10A5 GHR TLR3 IGF1 LIPE IL15RA IL6 ICOSLG CLEC4E TGFB1 IL4R PPRC1 PTX3 TLR4 ZP2 CXCL8 CAST IL1B SLC11A1 HSPA12B TNF GHRHR MAP3K14 LYZL6 DES SOCS3 TNFSF13
